Source: Rummagene, which extracts columns of genes from supplementary tables. Genes are given as human symbols even where the study used another organism, and not in the table's order.

Genes (381): TRIM28 AR CHD5 GPC3 CTCF KEAP1 YWHAE FANCC ARID1B ZFHX3 PRKCH CDK12 TSHR PRDM1 MLH3 TSC2 PREX2 FGFR2 ESR2 KRAS ARID5B CDKN2C PAX3 EPHA7 FAT1 AKT2 PIK3R1 KRIT1 TADA1 PTCH1 MAP3K9 MSH3 FGFR1 IKZF2 SMAD3 KMT2B CHD4 PDK1 ATP8B1 HDAC9 HSP90AB1 KBTBD4 ZNF217 NRIP1 DGKH RASA1 TRAF3 JAK1 SRC CIC CCND3 RSPO2 ATR BRAF AKT3 NOTCH1 ARHGAP35 TBX3 RET EBF1 IL7R ATRX NT5C2 INPP4B AMER1 SMARCAL1 TLR4 DNMT3A SDHB CCND2 ARFRP1 SNCAIP EPHA2 PAX8 TNFRSF14 CHD1 FAT3 POLQ HRAS FOXP1 NF1 HTRA1 STAT6 ZFHX4 AJUBA MDM2 SPTA1 MYCN EPHB1 PPP2R1A SIN3A BAP1 AURKB OR5L1 RAC1 ATP6AP1 ROS1 IKZF1 GATA2 FH MYH9 CXCR4 SAMD9 FGF10 DROSHA EMSY POLE CHD2 TOP2A EZH1 GSK3B STK11 PDCD1LG2 RBM10 CREBBP CDC73 INHBA STAT4 HDAC4 KMT2A MET TNFAIP3 PTPN1 NCOA3 ASXL1 KDM6A IGF1R SOS1 SF3B1 PRKCA TERT SH2B3 GNA11 BARD1 NCOA2 GRIN2A RASA2 POT1 NSD2 FBXW7 BCORL1 DICER1 PRKAR1A PIK3CA ETV3 KMT2D SOX10 TBXT CNOT3 EP300 PTPRB RUNX1 GFI1 CLDN18 CSF3R COL1A1 POLD1 IKBKE U2AF1 FOXO1 SYNE1 DDX3X NOTCH3 SLIT2 TET2 PAX5 LZTR1 NRAS GNAS ZBTB20 PAX7 PALB2 CDK4 SAMD9L MGMT ACVR1 EGFR TSHZ3 MLH1 MRE11 ETS1 GRM3 KDR CHEK1 BRIP1 BCL2L1 RICTOR FLT1 SOX9 CDK8 FGFR4 ELANE RAF1 FUBP1 IPMK GLI1 DDR2 TP53 HSPA2 FOXA1 NSD1 MDM4 IRS2 GATA3 CTNNA1 THADA BCL6 BRCA2 DUSP6 PDGFRA NR4A3 PIK3CG SMC3 NF2 DOT1L HNRNPK ERBB2 ABL1 PTPN11 NFE2L2 PRKACA SMARCB1 MAP3K2 RRAGC PTK2B HIF1A TFEB KDM5C AXIN2 PPARG GAB2 CUX1 MAP2K2 PPM1D PTEN FANCA SMARCA4 LARP4B NTRK2 MAP3K7 ESPL1 NIPBL ELOC ASH2L REL MEF2B RHEB FGF6 NAV3 PPP6C SOS2 DNMT1 EPHA5 DAXX RUNX1T1 EDNRB FOXR2 AXIN1 CD79B FANCL CHEK2 CYLD ADGRA2 MYBL1 AXL KDM5A NTRK3 PRKDC CDK6 ATM CBL POLR2A NUTM1 FLCN ZNF703 MTOR CBLB XPO1 PIK3R2 ALK MAML3 MITF HGF BLM FANCG PTPRT KLHL6 ERG HSPA5 PDGFRB PTCH2 MAP3K1 FGFR3 GLI2 NTRK1 CSF1R SETBP1 SETD2 EZH2 CDKN1B H3-3A AURKA MAML2 CCND1 MSH2 ABCB11 APC RAD50 TMPRSS2 WRN TFE3 GFI1B DCC HNF1A NCOR1 TYK2 CDH1 SMO PRPF40B SPEN FUS IKZF3 CAMTA1 KAT6A TEK SPOP CTNNB1 FLT4 ARID2 JAK2 ERBB3 BCOR FRK RAD21 NBN ABL2 TSC1 CREB1 MUTYH CDKN2A SUFU MSH6 PMS1 SOX2 PBRM1 RB1 MED12 MPL STAG2 CALR FLT3 COL2A1 BRCA1 PMS2 GATA1 ZMYM3 LRP1B LEF1 SMC1A PLCB4 SDHA RPTOR PAK3 EPHA3 BRD4 ERBB4 ROBO1 DIS3 MYC MGA PTPRK PTPRD ARID1A SDHD EWSR1 MYD88 SMARCA2 KMT2C ERRFI1 SS18 CASR
Column: jciinsight-10-192658-s011.xlsx-SupplementaryTable1-Unnamed_4

Genes (14): KLF2 SLC1A3 BHLHE41 NAV3 BIN1 ADORA3 TAL1 SIGLEC8 RHOB ADRB2 SPRY1 CCL4 SALL1 P2RY12
Column: jciinsight-10-192658-s011.xlsx-SupplementaryTable6-Supplementary_Table_6_Marker_gene_lists_used_to_define_glioblastoma_non-tumor_microenvironment_populations

Genes (52): MS4A6A PDE4B TREM1 CYBB NFIL3 CREM DOK3 TMEM123 CIITA FOSL2 SAMHD1 IFITM2 HLA-DMB DSE EMB TGFBI CYTH1 PLBD1 PTPN7 PLTP IQGAP1 SPINT2 SYNGR2 GPR132 PLAC8 SLC66A3 BHLHE40 METRNL IL1RN S100A11 MXD1 KYNU ARG2 FPR3 GPR65 THBD SH3BGRL FGR CD93 FXYD5 MS4A7 ITGA4 CYRIA IL10 HLA-DRB5 TNFSF13 CIB1 PIM1 LYZ HLA-DQA1 CD74 VOPP1
Column: jciinsight-10-192658-s011.xlsx-SupplementaryTable6-Unnamed_1

Genes (6): TGFBI FPR3 TNS1 ITGA4 VEGFA VCAN
Column: jciinsight-10-192658-s011.xlsx-SupplementaryTable6-Unnamed_2

Genes (939): GOLGB1 KANSL1L TTI1 FBXL13 ARSJ FANCM SHCBP1 XYLT1 TCEA3 MAP2 NOLC1 SFRP2 FANCC MASTL AFG2A LMNB2 ADGRA2 ZNF846 ITGAV SUGP2 CEP192 DENND2B CPQ PLCD4 NAA25 MCC ATP10A CCDC136 PIP5K1B WDHD1 ZNF66 BLM NTN1 PREX1 TWIST2 SIMC1 SCFD1 TRIP4 ATP8B1 GCNT1 RAB30 COL4A5 NAV1 ARHGAP29 DAZAP1 MAGED1 GAS2L3 CKAP2 XPOT EYA1 FAM149B1 APC MAML3 A4GALT GTSE1 ANKRD44 P4HB RAB11FIP3 POLD3 HHAT GATAD2A TVP23C CPAP BCAT1 ARHGAP28 SLC27A1 DEPTOR MSH2 VASH1 PRH1 MTSS1 THAP4 MCM3 PTGES3 XPO4 ADGRA3 SRPK1 WDR4 HIF3A E2F3 CDKL5 RAD21 CCDC150 GUCY1A2 CBX5 HSPA9 NOP58 INTS1 SERTAD2 GPR173 CYRIA AGAP3 TOX PCNT AXL FGD6 AGL FAM228B NUF2 PDE4B ECT2 HECTD4 NOS1AP C1orf159 ATP2B4 MYOF PALLD LBR R3HDM1 SLC20A1 CAST CHST11 TTC27 HAUS6 CADM1 IL17RD SWT1 TMEM65 NUAK1 FNBP1 GIGYF1 RTTN ZNF235 AHI1 RFC1 ILF3 TSPAN3 ING5 COL18A1 LYPLAL1 ZC3H18 CCDC146 CEP162 TTC7A GBE1 TBC1D16 PC ZWILCH SSBP3 CASP8AP2 HDAC4 NDUFAF2 PPFIBP1 FANCB CCDC102B NCKAP5 KNTC1 PHYHIPL TRIM2 ASS1 KIF13A RARB DCLK2 PIK3R1 TRIQK PLCL1 TNC UBE2H MICAL3 GJC1 EZR IL6R ABCF1 DMGDH HEXA G2E3 CNTRL PBX4 CTDSPL BBS9 LSS SPRED1 CERS4 FBXL2 TMEM87B FBXL20 ADCY3 PHIP RBMS2 PTPN14 ABHD12 PDE8B BRIP1 ZNF83 TBC1D19 RFC3 SMARCA1 KIAA0586 CTDSPL2 ADAMTS3 NDC1 NASP GAS2 NUP153 SDC2 NEIL3 CPLANE1 BUB1B TERT RRP1B HSPH1 ANKRD50 SGK3 RNF19A PTPN9 JUND FXN LRP4 HDAC9 SEPTIN6 GMPS ARFGEF3 WARS1 FAM117B SPAST POLQ SYNE2 TTLL3 RNF170 DTL GLCCI1 NBEAL1 EEF1D SH2B3 NFATC2 CSE1L BCAS3 DLGAP4 DNAAF9 ARHGEF9 IFT43 MACROD1 AP3S1 USP1 CLTCL1 PARPBP LMNB1 TMPO YPEL2 CHD7 RHOJ ATOSA AARS1 FAP FANCI CAP2 OBSCN DBF4 TPST1 KIFC1 POLE TICRR ACTN1 RSRP1 ATG10 ANP32E CTNNBIP1 RAI1 TWIST1 EZH2 FAT1 JAZF1 SLC16A2 PREPL ROR1 TRAK1 TONSL ARHGAP26 HMGB2 RERG POLA2 MNMIP1 AK4 LRIG3 LATS2 SMC2 GFOD1 CAMK2A TBCD ZNF608 PCDH18 ARHGAP11A PHLDB2 MFSD11 SRRT CDH11 DYNC2H1 VRK1 RAD54B NREP IVNS1ABP SMC3 RNF24 C5AR1 AMOTL1 ABHD18 IPO7 CHLSN SETBP1 DAB2IP KLHL24 PPARGC1B STT3B ESCO2 CENPI ZSCAN30 PNPLA3 NOP56 NSD2 DNMT1 TENT4A NUP205 RASSF8 EEFSEC CAPN15 MBNL2 CIP2A FANCL MTCL2 TFDP2 BMP1 ATAD5 AMD1 CPEB3 ITGA11 WNT5B MCF2L NUP93 MERTK ZNF516 IGFBP2 CENPF OSBPL3 C21orf58 PDE10A RAD18 S100A4 RASA3 MMP14 ARL6IP5 DMTF1 LIN9 VASH2 KCNQ5 CHD1 KIF20B APTX MROH1 MAD1L1 TOPBP1 ZFYVE1 SHOC1 SPRY2 PSTPIP2 ATAD2 PRKCA NDE1 ELF2 BICD1 PIP4K2A ABCA5 CCND1 ADAM22 PARD3B ZNF730 BAZ1B CCT6A AHNAK2 TPCN1 TRPM4 PARP1 KIF15 NCOA1 ZSWIM6 RRM2 CEP83 MYO19 NDST4 PCLAF AFF3 PKP4 FSTL5 HIVEP3 ETV1 DTNBP1 JAK1 P3H2 EXO1 PUS10 UHRF1 MIS18BP1 PRC1 IL6ST ITIH5 PIP5K1C KPNA2 SFMBT1 OXCT1 GSE1 ZBTB7A NDC80 COL1A2 MSH5 PDIA3 ZNF248 DEPDC1B WDFY1 SINHCAF BOC CKAP5 TLE4 TTBK2 MMS22L STAMBPL1 TPM1 NCAPG2 COL11A1 WWTR1 TUBA1C RSRC2 CHEK2 TMEM181 RBL1 SAFB TBC1D32 MEGF9 SPRED2 ITGA4 PHF19 BRCA2 ATR CCDC14 ERI1 IPO9 TTYH3 ADSS2 TUSC3 JCAD NES PSEN1 RIN2 XRCC4 NIBAN2 MPHOSPH9 CIT FSTL1 CCDC18 ARSG CEP152 PRR11 APBB2 ZNF345 CLN6 EIF4EBP1 TNS3 HNRNPF MTBP LTBP1 SLC25A37 MYBL1 HYOU1 TRAF3 MAP2K6 BID BRD10 DCAF6 DCC APOLD1 SPC24 ATP6V1H WDFY2 TPX2 ACSS3 STK38L NOTCH2 RRM1 NUCKS1 SORBS1 TIMELESS BUB1 MKI67 RNF169 ARHGAP11B KIF18A TMTC2 CEP128 USP10 CTPS1 DDX11 VGLL4 SGCD TRAK2 SOS2 FOXP2 ATP9A EIPR1 TOP2A GPD2 SLC7A2 TAF3 B4GALNT3 MYO6 STX17 ARHGAP42 HS3ST2 KMT5B ACVR1 BACH2 PTPRF RMDN1 BRCA1 CBFB GAS7 U2SURP NEK6 SPATA6 VIM WDR76 TTF2 NPEPPS OLFML2A MGME1 WBP1L DBF4B MRC2 PSMG2 CD81 TANC2 STIL KIFAP3 TTLL4 SESN3 EPHX1 PTPRJ FRMD4A NBDY PLEKHA2 CLSPN MYBL2 SH3PXD2B ZER1 DIAPH3 INCENP SLC7A1 BIRC5 ETV6 ZNF367 COL5A2 CDC42 MELK TTLL7 NUP107 HACD2 NUP155 SEPTIN10 POLE2 MTSS2 COL26A1 FILIP1L HIP1 EYA4 CENPK KIDINS220 FIRRM SLF1 NOM1 ANLN MND1 RHOBTB1 KMT5A KIF23 TTC39B FBXW4 PDCD4 CYSTM1 PDZD2 DAAM1 TOP3A RTKN2 SP100 UCHL5 UHRF2 SLC7A11 LZTS1 TSC22D2 DRC8 INSR MKRN3 AHCYL2 CCDC138 WDR62 HSPB1 VWA8 SMIM14 ANTXR2 MCM4 H2AC6 ZNF506 SLC60A2 COG6 VCL TRAF2 NBEA CDCA8 DNA2 WDSUB1 NCAPG MCM8 LIN52 PPP1R21 DUSP6 CDON ARHGEF3 ELMO1 PATJ ATIC PHF2 LGR5 ANGPT1 SASS6 MEST RABL6 CCDC171 TNS1 PIEZO1 STX7 MAP2K1 CLIP2 PRIM2 KNL1 MTHFR MDN1 AHCTF1 PRRX1 TTL SRGAP3 COL12A1 NUP85 ZNF804B GAB1 BICRAL NME7 DAP3 ARHGEF2 BARD1 S100A6 YARS1 RAPGEF5 GPT2 ERC2 HELLS ASPM CSPG4 GULP1 PDSS1 DGKH RBBP8 WLS EXOC3 AGO2 NCAPH CREBRF PSMD1 ORC5 SLC38A9 MAP3K20 STIM1 PHGDH MAGED2 ST3GAL4 COL6A2 CHSY1 CCDC149 LRRC17 CHAF1A TNPO2 PRSS23 MDK SPC25 TACC3 STIP1 TBC1D31 BNIP3L JARID2 PCYOX1 CENPE PEX2 GALNT10 CHEK1 TCERG1 NCAPD2 FANCD2 PIK3R3 CEP295 ST6GAL1 EVA1A SPATA7 TAOK3 PSAT1 KLHDC1 UBTD1 ANK3 WSB1 ZGRF1 SPARC NEDD4L SLC39A14 SERTAD4 FKBP5 NCAPD3 SNED1 FAM20C GPCPD1 NFE2L1 TAF4 H2AZ2 RMDN2 FANCA SACS PCMTD1 CENPP UBASH3B ETV5 TSC22D1 PRDM8 EIF2AK4 COL5A1 KIF18B FCHO2 LIG1 SH3YL1 ACOT7 ZKSCAN1 LRP8 CDK1 HMMR DOT1L EPB41L1 CMC2 SNTG1 TEX10 CARS1 ADAMTS9 FBN1 KLHDC10 KIF2C JMY PHTF2 BABAM2 HJURP UBN2 LIN54 ZNF107 KIF14 SAMD5 CKB IGSF9B SMC1A MEF2C CLIC4 NUP160 RANGAP1 EDN3 CALM2 TRIB2 PLD3 SEL1L3 SLC7A5 EXOC1 RFC2 PDGFRA SKA2 CNKSR3 PPP2R5A MTMR12 SLC2A11 DLGAP5 PSAP WDR47 OXR1 SLF2 MCM10 ATXN3 AUH EFCAB13 CNN3 SLC16A9 SCLT1 ANKAR GCC2 SUSD1 SLC38A1 LYRM4 PPM1L NHSL1 SH3D19 TCOF1 KIAA1328 EHD2 CUEDC1 AFF4 DEK ABHD3 SIM2 CDC45 DCBLD2 ARID5B DNER RACGAP1 SAE1 FIP1L1 SERP1 GINS1 NUCLEOLIN HSPD1 JADE1 MAGI3 NCOR2 DYNC2I2 VPS41 KLHL7 BLTP1 CDCA2 CORO2B USP13 MYH10 SNX5 CEP135 TFDP1 PHC2 RAPGEF2 XRCC2 GEN1 MCM6 MGAT5 TBC1D4 LOXL2 DSTYK RGS17 ANKH BAZ2B CENPO ZNF93 GNA12 ZBED4 CBR4 PSMD14 GSTCD COL1A1 MFSD12 SH3RF1 ZMIZ1 SUZ12 ZNF90 PDGFA IQSEC1 TOP1 SREK1 FGF14 ARRDC3 ARHGAP19 ZNF519 RFWD3 CDYL HABP4 ITGB3BP SERPINI1 KDM5B SCLY CDC7 LDLRAD4 TMEM233 PTCH2 C6orf89 CTCF PPM1G ANXA4 TIMP2 UGGT1 FGF1 CENATAC KIF11 EIF4E VSIG10 SGO2 CDC25C LGR4 GPC6 SYNCRIP DUSP16 APLP2 IARS1 SLC25A26 PUS7 ANP32B OLFM2 NCOA3 PRKN SCARB1 NALF1 CARD8 MTHFD1L PRKAA2 POLA1 MEIS1 MYL6 FHIP1A HDAC5 SRGAP1 SGCE SMC4 IQGAP3 ODF2 FAT4 VKORC1L1 CSNK1G2 UCK2 VOPP1 STOX1 DENND2A NR3C2 STK32B CPAMD8 HMGA2 FSCN1 KIF4A MORC3 WDR43 SPRY4 MTHFD2 ZC3H7A CEP78 LAPTM4A ZNF43 DNAAF5 NDUFAF6 AHNAK HAT1 NUSAP1
Column: jciinsight-10-192658-s011.xlsx-SupplementaryTable10-Unnamed_7

Genes (12): TERT TP53 PDGFRA PIK3R1 PIK3CA RB1 PTEN CDK4 MDM4 STAG2 EGFR MDM2
Column: jciinsight-10-192658-s012.xlsx-1b-Unnamed_0

Paper: PMC12487855
